Source: Rummagene, which extracts columns of genes from supplementary tables. Genes are given as human symbols even where the study used another organism, and not in the table's order.

Genes (6): CDKN1A CCNA2 POU5F1 NANOG SOX2 GAPDH
Column: 41598_2025_89460_MOESM1_ESM.docx-0-Gene

Paper: PMC11811121
